Paper: PMC11148546
Source: Rummagene, which extracts columns of genes from supplementary tables. Genes are given as human symbols even where the study used another organism, and not in the table's order.

Column: can-23-3248_supplementary_table_s1_suppst1.xlsx-2_HIF_Target_Genes-Human_Symbol; can-23-3248_supplementary_table_s1_suppst1.xlsx-2_HIF_Target_Genes-Human_Ensembl
Genes (1221): A4GALT, ABCA3, ABCA7, ABCB6, ABHD12, ABHD6, ABR, ACADVL, ACAP1, ACSL3, ACTB, ACTG1, ADAM8, ADAMTS13, ADAP1, ADAR, ADD1, ADM, AFF1, AGAP3, AGBL5, AGFG1, AGFG2, AGGF1, AGO2, AGPAT2, AGPAT5, AHDC1, AHNAK, AHR, AHSG, AJUBA, AK4, ALCAM, ALDH16A1, ALDH1A3, ALDH3B1, ALDOA, ALDOC, ALKBH5, ALOX12B, ALPK2, ALPL, AMIGO2, AMOTL2, ANAPC16, ANGPTL4, ANKRD13A, ANKRD33B, ANKRD37, ANKZF1, ANO6, ANXA2, ANXA4, ANXA6, AP1M1, AP3D1, APAF1, APOA4, APOC3, APOL1, APOL2, APOLD1, AQR, ARHGAP18, ARHGAP35, ARHGDIA, ARHGEF12, ARHGEF16, ARHGEF28, ARHGEF37, ARHGEF39, ARID2, ARID3A, ARID3B, ARID5A, ARK2C, ARL10, ARL8A, ARLN, ARTN, ASAP2, ASB2, ASCL2, ASGR1, ASH1L, ASPH, ASPSCR1, ATF3, ATG16L1, ATG4B, ATG4D, ATG9A, ATL1, ATOH8, ATP10A, ATP11A, ATP13A2, ATP8B3, ATP9A, ATRN, ATXN1, AVPI1, AXIN1, AXIN2, AXL, B3GNT4, B9D2, BACH1, BAG3, BBX, BCKDHA, BCKDK, BCL3, BCL6, BEGAIN, BHLHE40, BHLHE41, BICD1, BIK, BIRC3, BIRC6, BLCAP, BMP4, BMP6, BNC2, BNIP3, BNIP3L, BRSK2, BSG, BTBD16, BTBD2, BTG1, C11orf24, C11orf52, C11orf68, C11orf86, C1orf116, C2CD3, C2orf81, C3, C5orf15, C8orf58, CA12, CA9, CABIN1, CABLES1, CACNG6, CALB1, CALCOCO1, CAMK2N1, CAPRIN1, CARD10, CASC3, CASP14, CASP9, CAV1, CBLB, CBX2, CBX4, CBX5, CBX8, CCDC106, CCDC124, CCDC177, CCDC68, CCL20, CCND1, CCNG2, CCNY, CCR7, CD4, CD99L2, CDC42BPB, CDC42EP4, CDCA7L, CDCP1, CDH10, CDK19, CDK2AP2, CDKN1B, CDKN1C, CEACAM1, CEBPD, CELSR2, CELSR3, CEP250, CEP350, CERK, CHD7, CHERP, CHML, CHRAC1, CHRNB1, CHST15, CHSY1, CIC, CITED2, CKB, CLDN3, CLIC6, CLK3, CLPB, CMIP, CMTM3, CNIH3, CNNM1, CNOT8, COL6A1, COL6A2, COTL1, COX20, CP, CPOX, CREBZF, CRKL, CRTAC1, CRYAB, CRYL1, CSRNP1, CSTB, CTBP2, CTDP1, CTDSP1, CTIF, CTSD, CUEDC1, CUX1, CXCL16, CXCR4, CYB5D1, CYB5R2, CYB5R3, CYP26B1, CYP2S1, CYTH1, DAB2IP, DAG1, DAPK1, DAPK2, DBN1, DCLK2, DCP1B, DDIT4, DDX41, DENND1A, DENND2A, DHCR7, DHRS13, DHRS3, DHX30, DISP2, DIXDC1, DNAH11, DNAH5, DNAJB2, DNM2, DNTTIP1, DOCK6, DOT1L, DPCD, DPP9, DPYSL2, DPYSL3, DSP, DTNA, DUSP1, DUSP5, DYNC1H1, DYNLRB1, DYRK1A, DYRK1B, ECH1, EDEM1, EDF1, EDN2, EEF1G, EEFSEC, EFHD2, EFNA1, EFNA3, EFNA5, EGFL7, EGFR, EGLN1, EGLN3, EIF2AK3, EIF3A, EIF3D, EIF4B, EIF4G3, EIF4H, ELAVL1, ELF3, ELK3, ELL, ELL2, EMD, EMP3, ENO1, ENO2, ENPP3, EPAS1, EPB41L1, EPO, EPS8L2, ERBB2, ERBB3, ERCC1, ERF, ERGIC1, ERMP1, ERRFI1, ESPN, ESYT1, ESYT2, ETFB, ETS2, ETV3, EXOC3, EXOC3L4, EXOSC5, EXT1, EYA2, EZR, F10, F2, FA2H, FABP1, FADS1, FADS2, FAHD1, FAM107B, FAM110C, FAM13A, FAM13C, FAM162A, FAM168A, FAM219B, FAM3A, FAM3C, FAM50A, FAM89B, FARP1, FBL, FBRSL1, FBXL16, FBXL8, FBXO17, FBXO21, FBXO42, FCHSD2, FEM1C, FGD4, FGD5, FGF11, FGFR1, FGGY, FHL2, FKBP8, FKBP9, FLII, FLNB, FLOT2, FN1, FNDC3B, FNIP1, FNTB, FOS, FOSL1, FOSL2, FOXA2, FOXD1, FOXL1, FOXO1, FOXO3, FSCN1, FSCN2, FTH1, FTO, FXYD1, FZD7, FZD8, FZR1, G6PC3, GAA, GABRE, GADD45B, GAL3ST1, GALNT18, GAPDH, GAS2L3, GBE1, GBF1, GCAT, GDF15, GFRA2, GJA3, GJB2, GJC2, GLG1, GLRX, GMCL1, GNG4, GOLGA7B, GORASP2, GPHN, GPI, GPNMB, GPR157, GPRC5A, GPRC5C, GPRIN2, GPT2, GPX3, GRAMD4, GRB10, GREB1, GREM1, GRID1, GRK6, GSE1, GSK3A, GSN, GTF3C1, GTPBP1, GTSE1, GYS1, HACL2, HAGH, HAVCR1, HCFC1R1, HDAC11, HDAC3, HECTD1, HEG1, HELZ, HERC3, HES1, HES2, HEY1, HFE, HGS, HILPDA, HIP1, HIVEP2, HK1, HK2, HM13, HMOX1, HNF1B, HNRNPK, HNRNPL, HNRNPU, HOXB8, HOXB9, HPCAL1, HPN, HPS3, HR, HS3ST3B1, HSP90AB1, IBA57, ICAM1, ICAM5, ICOSLG, ID1, ID2, IDH2, IER2, IFFO1, IFT140, IFT54, IFT70A, IGF1R, IGF2BP2, IGFBP4, IGSF11, IL1RAP, IMP3, INCENP, INHA, INHBB, INO80D, INSIG1, INSIG2, INSR, INTS1, IPO13, IRF2BP2, ITGA5, ITGA6, ITGAL, ITGB2, ITGB3, ITGB4, ITGB5, ITPK1, JAG2, JAM2, JMJD6, JOSD1, JUN, JUNB, KANK3, KANSL1, KAT6B, KCMF1, KCNH3, KCNK1, KCNK15, KCNMA1, KCNMB4, KCTD1, KCTD11, KCTD14, KCTD17, KCTD18, KCTD3, KCTD9, KDM1A, KDM2A, KDM2B, KDM3A, KDM4B, KDM4C, KDM5B, KDM5C, KDM6B, KEAP1, KHDRBS1, KIAA0513, KIAA1549, KIAA2013, KIF12, KIF21A, KLF10, KLF5, KLF6, KLHL38, KRCC1, KRT15, KRT18, KRT19, KRT8, KSR2, KXD1, LAMA5, LAMP1, LBH, LDHA, LEO1, LGALS1, LGALS8, LGMN, LHFPL2, LHPP, LHX2, LIMCH1, LIN54, LLGL1, LMCD1, LMO2, LONP1, LOX, LOXL2, LOXL4, LPCAT1, LRFN4, LRP1, LRP2BP, LRP5, LRRC25, LRRC26, LRRC3, LRRK1, LSP1, LTBP3, LUZP1, LYPLA2, LZTS2, MAB21L3, MACROD1, MAEA, MAF, MAF1, MAFF, MAFK, MALL, MAML3, MAP1LC3A, MAP2K1, MAP3K1, MAP3K8, MAP3K9, MAPK13, MAPK14, MAPK7, MARVELD1, MBD3, MC1R, MCTP2, MED23, MEF2D, MEGF6, MET, MFSD2A, MGAT5B, MIB2, MIDN, MIMS1, MKNK2, MLLT6, MMRN2, MNT, MOAP1, MOB3A, MOSPD3, MPI, MPST, MRGBP, MT1F, MTFP1, MTHFD1L, MTSS1, MUC1, MUC5B, MVD, MXI1, MYH10, MYH9, MYLK4, MYO18A, MYO1B, MYOF, MYSM1, MZT2A, N4BP2L1, N4BP3, NAGS, NALCN, NARF, NAT10, NBAS, NCBP2, NCF2, NCKAP5, NCKIPSD, NCOA4, NCOR2, NDEL1, NDRG1, NEBL, NEDD4, NEDD9, NEK6, NELFB, NFE2L1, NFIC, NFIL3, NFIX, NFKB2, NFRKB, NFS1, NGLY1, NHERF1, NHERF2, NKD1, NOG, NOL3, NOP14, NOTCH1, NPEPPS, NPTXR, NPW, NR2F2, NR2F6, NR3C1, NR4A1, NR4A3, NRARP, NRF1, NRP1, NRSN2, NSMF, NT5E, NUDT13, NUDT14, NUDT18, NUDT22, NUP210, NXN, OBSL1, OCEL1, OPA3, OPN3, ORAI3, OSBPL10, OSMR, OVOL1, OXSR1, P2RY2, P4HA1, P4HA2, P4HB, PABPC1, PACSIN2, PADI1, PAFAH1B1, PAG1, PAICS, PALM, PAM, PAQR5, PAQR7, PAQR8, PARP16, PATL1, PBRM1, PC, PCBP1, PCGF5, PDCD6IP, PDE10A, PDE4C, PDE9A, PDGFA, PDGFB, PDGFC, PDGFRL, PDIA3, PDIA5, PDK1, PDK3, PDLIM1, PDLIM2, PDLIM4, PDLIM7, PDXK, PEG3, PELP1, PER2, PERP, PFKFB4, PFKL, PFKP, PGAM1, PGAP3, PGK1, PGM1, PGRMC2, PHF3, PI4K2A, PIAS2, PICALM, PIGZ, PIH1D1, PIK3R1, PIM1, PITPNM1, PITRM1, PKM, PKP2, PKP3, PLA2G4D, PLAC8, PLCB1, PLCD1, PLEC, PLEKHA1, PLEKHA2, PLEKHD1, PLIN2, PLOD1, PLOD2, PLOD3, PLSCR4, PLXND1, PMEPA1, PNMA2, PNRC1, POFUT4, POLR2E, POLRMT, POM121, POU2F1, PPAN, PPARD, PPFIA3, PPFIA4, PPFIBP2, PPME1, PPP1R13L, PPP1R3B, PPP1R3C, PPP1R3E, PPP1R3G, PPP2R5B, PRELID2, PREX2, PRICKLE3, PRKAA2, PRKAR1B, PRKCA, PRMT2IP, PROC, PROSER2, PROX1, PRR7, PRRC2B, PRSS53, PRTN3, PRX, PSD, PSD4, PTBP1, PTCH1, PTPRM, PTPRS, PTPRU, PTTG1IP, PTX3, PWWP2B, PXDN, PYGL, QSOX1, R3HDM4, RAB11B, RAB15, RAB20, RAB30, RAB37, RAB3A, RAB3D, RAB40B, RAB42, RABGGTA, RABL6, RAC2, RAC3, RAD23A, RAD51B, RAD54B, RAI1, RALGAPA2, RALGDS, RAP1GAP, RAP2B, RAPGEF6, RARA, RASD1, RASSF2, RASSF3, RASSF7, RAVER1, RB1, RB1CC1, RBCK1, RBPJ, RCOR1, RCOR2, REEP1, RELA, REXO4, RGS12, RHOBTB1, RHOF, RIMKLA, RIN2, RINL, RIOK3, RIT1, RLF, RMND5A, RNASET2, RNF103, RNF122, RNF128, RNF144B, RNF145, RNF187, RNF217, RNF223, RNF24, RNF4, RNMT, RNPEP, RNPEPL1, ROCK2, ROR2, RPAP1, RPH3AL, RPL3, RPS6KA4, RRAGA, RRP1, RSBN1, RUNDC3B, RUNX1, RUNX2, RUNX3, RUVBL2, RXRA, S100A10, S100A4, SACK1D, SACK1E, SACK1H, SAMD4A, SAP30, SART1, SAV1, SBF2, SBK2, SCAF11, SCAMP2, SCARB1, SCD, SCN1B, SCN9A, SCNN1B, SCYL1, SDC1, SDC2, SEC14L6, SEC24A, SEC61G, SEMA4B, SEMA4F, SEMA5B, SEPHS2, SERBP1, SERGEF, SERINC2, SERINC5, SERPINA1, SERPINB1, SERPINB6, SERPINB9, SERPINE1, SERTAD1, SERTAD2, SETBP1, SETD1A, SGCD, SH2D4A, SH3GL1, SH3PXD2A, SHANK2, SIAH2, SIK1, SIPA1, SLAIN2, SLAMF7, SLC11A1, SLC11A2, SLC16A3, SLC17A5, SLC1A1, SLC1A2, SLC25A36, SLC2A1, SLC2A3, SLC30A10, SLC33A2, SLC35E1, SLC38A1, SLC38A2, SLC45A1, SLC45A3, SLC4A11, SLC51A, SLC67A1, SLC6A6, SLC6A8, SLC75A1, SLC7A2, SLC7A5, SLX4, SMAD3, SMAD7, SMAP2, SMARCA1, SMARCC1, SMARCD2, SMC2, SMCR8, SMIM3, SMPDL3A, SMURF1, SMYD2, SMYD3, SNAPC3, SNX33, SORL1, SOS1, SOWAHD, SOX12, SP5, SPAG4, SPNS2, SPOCK2, SPRED1, SPRY1, SPRYD3, SPTLC2, SREBF1, SRSF9, SSBP4, SSH1, SSPN, SSTR3, ST3GAL1, ST6GAL1, ST8SIA6, STBD1, STC2, STEAP3, STK32C, STK39, STMND1, STXBP1, SULT2B1, SUMF1, SUSD3, SYBU, SYDE1, SYNCRIP, SYT17, SYT7, SZRD1, TACC1, TADA2B, TAF15, TAF9B, TAGLN2, TANC2, TBC1D22A, TBC1D4, TBC1D8, TBL1XR1, TCF3, TCF7L1, TCFL5, TCP11L2, TES, TESC, TET1, TET2, TF, TFAP4, TFRC, TGFA, TGFB1, TGFB2, TGFBI, THOC6, TIMP3, TIPARP, TIPE1, TK1, TLE1, TLL1, TM4SF1, TM4SF5, TMEM102, TMEM123, TMEM129, TMEM139, TMEM140, TMEM141, TMEM143, TMEM170B, TMEM181, TMEM214, TMEM248, TMEM37, TMEM39B, TMEM44, TMEM45A, TMEM45B, TMEM51, TMEM63B, TMOD3, TMSB10, TMTC2, TMUB1, TNFAIP3, TNFRSF10A, TNFRSF10C, TNFRSF10D, TNFRSF19, TNIP1, TNNT1, TNS1, TNS3, TNS4, TOLLIP, TOMM20, TOR4A, TP53INP2, TPBG, TPD52, TPI1, TRAM2, TRAPPC9, TRDMT1, TRIB1, TRIB2, TRIB3, TRIM33, TRIM56, TRIM8, TRIO, TRIOBP, TRPM4, TRPT1, TRPV4, TSC2, TSC22D3, TSKU, TSLIG3B, TSPAN15, TSPAN2, TSPO, TSPYL5, TSR1, TST, TTC3, TTYH3, TUBB1, TUBB3, TUBB6, TUBGCP2, TULP3, TULP4, TXNRD1, UACA, UBC, UBE2O, UBE2Q1, UBQLN1, UCN2, UFSP2, UGP2, UHRF1, ULK1, UNC93B1, UPK1A, UPK1B, UPRT, USP5, USP7, VDAC1, VEGFA, VEGFC, VGF, VGLL4, VILL, VKORC1, VLDLR, VPS37A, VPS37D, VPS53, VSIG10L, VWA1, WASF2, WBP11, WDR18, WDR26, WDR45B, WDR54, WDR72, WDR82, WNT11, WNT6, WRNIP1, WSB1, WSB2, WT1, WWC1, WWC2, XYLT1, YEATS2, YPEL2, YPEL5, YWHAG, ZBTB1, ZBTB25, ZC3HAV1L, ZCCHC2, ZCCHC3, ZDHHC7, ZFHX3, ZFP36, ZFP64, ZFPM1, ZFYVE28, ZHX2, ZIC2, ZKSCAN2, ZMIZ2, ZMYND15, ZMYND8, ZNF148, ZNF160, ZNF248, ZNF292, ZNF318, ZNF385A, ZNF395, ZNF469, ZNF532, ZNF611, ZNF626, ZNF653, ZNF654, ZNF707, ZNF740, ZNF747, ZNF768

Column: can-23-3248_supplementary_table_s1_suppst1.xlsx-3_ccRCC_Upregulated_Genes-Human_Symbol; can-23-3248_supplementary_table_s1_suppst1.xlsx-3_ccRCC_Upregulated_Genes-Human_Ensembl
Genes (134): ABCA1, ABCC1, ABCC3, ADCY5, ALG13, AMPD3, ANGPTL4, ASPH, ATXN1, BABAM2, BARX2, BICD1, BIRC3, CA9, CAST, CCND1, CCND3, CDK18, CDKAL1, COL23A1, CP, DDB2, DNAH11, DOC2A, DPP6, DSCAML1, DUSP1, EFCAB3, EFNA5, EGFR, EGLN1, EGLN3, ENO1, ENO2, ENPP3, ESYT2, EVA1C, FAM13A, FAM149A, FNDC3B, FTO, GAS2L3, GATM, GIT2, HILPDA, HIPK2, HK1, HK2, HPCAL1, HSF4, IFI16, IMMP2L, KCNIP4, KCNMA1, KCTD3, KDM3A, KDM4C, KRABD3, LDHA, LPCAT1, MAP3K20, MCTP2, MET, MGLL, MTCP1, MYO3A, MYOF, NCOR2, NDRG1, NETO2, NNMT, NOL3, NR3C1, OSMR, P4HA1, PAG1, PAM, PCSK6, PDIA5, PDK1, PER2, PFKFB3, PFKFB4, PFKP, PGK1, PHKA2, PKM, PLCB1, PLOD2, PLSCR1, POU5F1, PPFIA4, PPP1R13L, PRELID2, PRKAG2, PSMG2, RLF, RNF145, RNF24, SCARB1, SEMA5B, SEMA6A, SGPP2, SLC15A4, SLC16A3, SLC38A1, SLC41A2, SLC6A3, SND1, SORBS1, SPIRE1, STK39, TANC2, TBC1D8, TBXAS1, TCAF2, TCERG1, TMTC2, TNFAIP8, TNIP1, TPM1, TRIM9, U2SURP, UBE2D2, UBR3, UTRN, VEGFA, VPS13B, WSB1, YEATS2, ZNF248, ZNF395, ZNF532, ZNF608
